Paper: PMC9291252
Source: Rummagene, which extracts columns of genes from supplementary tables. Genes are given as human symbols even where the study used another organism, and not in the table's order.

Column: Supplementary_Data9.xlsx-Sheet1-Unnamed_15; Supplementary_Data9.xlsx-Sheet1-Unnamed_23
Caption: three different primers of the glyceraldehyde-3-phosphate dehydrogenase (GAPDH) gene, sized at 200-400 base pairs (**Table SI**)
Genes (8): ATM, BRAF, CDKN2A, EGFR, IDH1, NRAS, PDGFRA, PIK3CA

Column: Supplementary_Data4.xlsx-Sheet1-Unnamed_5
Caption: three different primers of the glyceraldehyde-3-phosphate dehydrogenase (GAPDH) gene, sized at 200-400 base pairs (**Table SI**)
Genes (32): APC, ATM, CDKN2A, CTNNB1, CYP2D6, DPYD, EGFR, ERBB2, ERBB4, FBXW7, HRAS, JAK2, KIT, KRAS, MAP2K1, MET, MTOR, NOS3, NQO1, NRAS, OBSCN, PDGFRA, PIK3CA, POLR1G, RB1, SMAD4, SMO, SOD2, TERT, TP53, TPMT, VHL

Column: Supplementary_Data4.xlsx-Sheet1-Unnamed_22
Caption: three different primers of the glyceraldehyde-3-phosphate dehydrogenase (GAPDH) gene, sized at 200-400 base pairs (**Table SI**)
Genes (30): ALK, APC, ATM, BRAF, CDA, CDKN2A, CTNNB1, CYP2D6, DPYD, EGFR, ERBB2, FGFR3, HRAS, IDH1, KDR, KIT, KRAS, NRAS, NTRK1, OBSCN, PIK3CA, POLR1G, RB1, ROS1, SRC, TERT, TP53, TPMT, VHL, XRCC1

Column: Supplementary_Data3.xlsx-Sheet1-Table_SII_Panel_of_95_known_cancer_genes_for_NGS_analysis
Caption: three different primers of the glyceraldehyde-3-phosphate dehydrogenase (GAPDH) gene, sized at 200-400 base pairs (**Table SI**)
Genes (15): ABCB1, ATM, CDKN2A, EGFR, FBXW7, GGH, IDH1, KIT, MTOR, NQO1, OBSCN, RB1, SLC29A1, TERT, VHL

Column: Supplementary_Data3.xlsx-Sheet1-Unnamed_1
Caption: three different primers of the glyceraldehyde-3-phosphate dehydrogenase (GAPDH) gene, sized at 200-400 base pairs (**Table SI**)
Genes (13): ABCC4, CMPK1, DCK, ERBB2, GNA11, IDH2, KRAS, MTRR, NRAS, SMAD4, TENT4A, TP53, XPC

Column: Supplementary_Data3.xlsx-Sheet1-Unnamed_2
Caption: three different primers of the glyceraldehyde-3-phosphate dehydrogenase (GAPDH) gene, sized at 200-400 base pairs (**Table SI**)
Genes (14): AKT1, C8orf34, CSF1R, DDR2, ERBB4, GNAQ, JAK1, MAP2K1, NCF4, NT5C2, PDGFRA, SMO, TPMT, XRCC1

Column: Supplementary_Data3.xlsx-Sheet1-Unnamed_3
Caption: three different primers of the glyceraldehyde-3-phosphate dehydrogenase (GAPDH) gene, sized at 200-400 base pairs (**Table SI**)
Genes (14): CBR3, CTNNB1, DHFR, ERCC1, FOLR3, GNAS, JAK2, MED12, NOS3, PIK3CA, POLR1G, RRM1, SOD2, TYMS

Column: Supplementary_Data3.xlsx-Sheet1-Unnamed_4
Caption: three different primers of the glyceraldehyde-3-phosphate dehydrogenase (GAPDH) gene, sized at 200-400 base pairs (**Table SI**)
Genes (14): APC, CDA, CYBA, DPYD, ESR1, FOXL2, GSTP1, JAK3, MET, MSH3, PTEN, SEMA3C, SRC, UGT1A1

Column: Supplementary_Data3.xlsx-Sheet1-Unnamed_5
Caption: three different primers of the glyceraldehyde-3-phosphate dehydrogenase (GAPDH) gene, sized at 200-400 base pairs (**Table SI**)
Genes (14): ATIC, CDC5L, CYP19A1, DYNC2H1, ESR2, GALNT14, HRAS, KDR, MTHFR, NOTCH2, RAC2, SLC19A1, STK11, UMPS

Column: Supplementary_Data5.xlsx-Sheet1-Unnamed_5; Supplementary_Data7.xlsx-Sheet1-Table_SVI_Interactions_of_all_mutated_genes; Supplementary_Data6.xlsx-Sheet1-Table_SV_MAF_files_for_the_BM_and_non-BM_groups; Supplementary_Data6.xlsx-Sheet1-Unnamed_15
Caption: three different primers of the glyceraldehyde-3-phosphate dehydrogenase (GAPDH) gene, sized at 200-400 base pairs (**Table SI**)
Genes (17): ALK, APC, CDA, CTNNB1, CYP2D6, DPYD, EGFR, KRAS, NRAS, POLR1G, RB1, SMAD4, SOD2, TERT, TP53, TPMT, VHL

Column: Supplementary_Data5.xlsx-Sheet1-Unnamed_21; Supplementary_Data7.xlsx-Sheet1-Unnamed_11; Supplementary_Data7.xlsx-Sheet1-Unnamed_12; Supplementary_Data6.xlsx-Sheet1-Unnamed_22; Supplementary_Data6.xlsx-Sheet1-Unnamed_37
Caption: three different primers of the glyceraldehyde-3-phosphate dehydrogenase (GAPDH) gene, sized at 200-400 base pairs (**Table SI**)
Genes (30): APC, ATM, BRAF, CDKN2A, CTNNB1, CYP2D6, DPYD, EGFR, ERBB2, ERBB4, FBXW7, FGFR3, HRAS, IDH1, JAK2, KIT, KRAS, MTOR, NRAS, NTRK1, OBSCN, PDGFRA, PIK3CA, POLR1G, RB1, SRC, TERT, TP53, TPMT, XRCC1

Column: Supplementary_Data10.xlsx-Sheet1-Unnamed_5
Caption: three different primers of the glyceraldehyde-3-phosphate dehydrogenase (GAPDH) gene, sized at 200-400 base pairs (**Table SI**)
Genes (12): APC, CTNNB1, CYP2D6, DPYD, EGFR, KRAS, POLR1G, RB1, SMAD4, SOD2, TERT, TP53

Column: Supplementary_Data10.xlsx-Sheet1-Unnamed_21
Caption: three different primers of the glyceraldehyde-3-phosphate dehydrogenase (GAPDH) gene, sized at 200-400 base pairs (**Table SI**)
Genes (10): ALK, CDA, CTNNB1, DPYD, EGFR, NRAS, POLR1G, TP53, TPMT, VHL

Column: Supplementary_Data7.xlsx-Sheet1-Unnamed_1
Caption: three different primers of the glyceraldehyde-3-phosphate dehydrogenase (GAPDH) gene, sized at 200-400 base pairs (**Table SI**)
Genes (16): ALK, APC, CDA, CTNNB1, CYP2D6, DPYD, EGFR, KRAS, NRAS, POLR1G, RB1, SMAD4, SOD2, TERT, TP53, TPMT

Column: Supplementary_Data11.xlsx-Sheet1-Unnamed_5
Caption: three different primers of the glyceraldehyde-3-phosphate dehydrogenase (GAPDH) gene, sized at 200-400 base pairs (**Table SI**)
Genes (22): APC, ATM, CDKN2A, CTNNB1, CYP2D6, DPYD, EGFR, ERBB4, FBXW7, HRAS, JAK2, KIT, KRAS, MTOR, NRAS, OBSCN, PDGFRA, PIK3CA, POLR1G, RB1, TP53, TPMT

Column: Supplementary_Data11.xlsx-Sheet1-Unnamed_22
Caption: three different primers of the glyceraldehyde-3-phosphate dehydrogenase (GAPDH) gene, sized at 200-400 base pairs (**Table SI**)
Genes (21): APC, ATM, BRAF, CDKN2A, CYP2D6, DPYD, EGFR, ERBB2, FGFR3, HRAS, IDH1, KRAS, NTRK1, OBSCN, PIK3CA, POLR1G, RB1, SRC, TERT, TP53, XRCC1
